Paper: PMC9764480
Gene lists read by software from the paper's tables and supplementary files (Rummagene). Names were converted to human gene symbols, whatever the organism studied; row order is not kept.

Column: 40246_2022_436_MOESM1_ESM.xlsx-Table_1_Supplementary_Material-Unnamed_1
Caption: contrast to the others. Subsequently, two gene lists were generated, the first with the **1**  Additional file 1. Table 1. List of the most 120 Up-regulated genes with their respective statistics according to MWU and LIMMA tests. Table 2. List of the most 81 down-regulated genes with their respective statistics according to MWU and Limma tests. Table 3. Interactions Report of BL1 up-regulated genes. Table 4. Interactions report of BL1 down-regulated genes
Genes (119): IKZF3, EPHB3, LAX1, TM4SF1, KLHDC7B, CPXM1, CXCL11, ELAPOR1, TM4SF18, GGT1, ADAMDEC1, COBL, SERINC2, COL9A3, PLIN4, KRT80, CHRDL1, GPD1, ALOX15B, SOX6, NKG7, BTNL9, REEP6, RASD2, PGBD5, CXCL10, SPIB, TMEM86A, SFRP1, ELF5, GSDMC, PADI2, P2RY2, GJB2, FCRL5, TSPAN1, SFN, CD38, DSC3, KLRG2, CRABP2, CXCL14, CPA4, MBOAT1, CALB2, RBP1, MZB1, SCNN1A, HSH2D, AR, IL12RB2, STEAP4, PI16, MUC5B, CA8, PRR15L, COL4A5, CP, GBP5, UGT8, GZMB, MDFI, GABRP, LAMB3, S100A9, CD79A, FDCSP, KRT16, IGF1, LYVE1, MFAP4, ALCAM, S100A16, CCDC80, TMEM45A, LTF, GBP4, COL14A1, ELN, IL33, MGP, FASN, TRIM29, KCNK5, WLS, WNT7B, EDIL3, JCHAIN, MMP3, SERHL2, MSLN, CRAT, CD36, SIDT1, KCNQ4, PODN, PLIN1, IGF2, ID4, DIO2, SERTAD4, SMOC1, CRABP1, TMEM45B, CALML5, KRT5, RNF152, G0S2, CHST1, MMP7, S100A8, ATP13A4, ARHGEF38, BAMBI, DSG3, CXCL9, CSPG4, ABCA6, ITGB6

Column: 40246_2022_436_MOESM1_ESM.xlsx-Table_3_Supplementary_Material-Unnamed_13
Genes (18): PGBD5, UGT8, COBL, RASD2, CRABP1, GABRP, MUC5B, KRT16, KCNQ4, TM4SF1, MMP7, MBOAT1, PADI2, MGP, IL12RB2, CALML5, CALB2, CA8

Column: 40246_2022_436_MOESM1_ESM.xlsx-Table_4_Supplementary_Material-Unnamed_10
Genes (12): IGF2, UBE2T, MELK, BIRC5, CDKN2A, SACK1D, SFRP2, NEK2, CDK1, CDC20, HTRA1, S100A14

Column: 40246_2022_436_MOESM1_ESM.xlsx-Table_4_Supplementary_Material-Unnamed_15
Genes (17): BIRC5, SACK1D, SFRP2, CDKN2A, MELK, HTRA1, CXCL14, CDC20, CDK1, IGF2, ELN, CYP1B1, S100A14, NEK2, UBE2T, COL14A1, CALML5

Column: 40246_2022_436_MOESM1_ESM.xlsx-Table_5_Supplementary_Material-Unnamed_3
Genes (30): P2RY2, RBP1, TMEM45A, CDK2, CRABP2, RARB, TERT, NR3C1, TFE3, TIMP2, MMP9, FOXO1, COL4A5, STAT3, FOXO3, HRNR, MYC, WNT7B, TBX3, SERINC2, DIO2, WLS, CPA4, ITGB6, SFN, NANOG, ARID4A, RARA, CDK4, GSDMC

Column: 40246_2022_436_MOESM1_ESM.xlsx-Table_5_Supplementary_Material-Unnamed_10
Genes (11): RBP1, COL4A5, S100A8, S100A9, WNT7B, KRT5, MMP3, GJB2, CRABP2, SFN, WLS

Column: 40246_2022_436_MOESM1_ESM.xlsx-Table_5_Supplementary_Material-Unnamed_13
Genes (20): GSDMC, WLS, RBP1, S100A8, S100A9, CPA4, P2RY2, KRT80, SFN, S100A16, MMP3, DIO2, GJB2, TMEM45A, COL4A5, WNT7B, KRT5, SERINC2, CRABP2, ITGB6

Column: 40246_2022_436_MOESM1_ESM.xlsx-Table_6_Supplementary_Material-Unnamed_10
Genes (17): PPP1R1B, CDKN2A, S100B, S100A14, NEK2, PADI2, UBE2T, ZNF521, SORBS2, CDK1, RASD2, NDRG2, BAMBI, CDC20, BIRC5, SACK1D, MELK

Column: 40246_2022_436_MOESM1_ESM.xlsx-Table_6_Supplementary_Material-Unnamed_15
Genes (26): CALML5, NEK2, SORBS2, CDK1, CDKN2A, BAMBI, UBE2T, MUC5B, RASD2, CDC20, SACK1D, MBOAT1, S100A14, FRMD3, BIRC5, CLDN3, ZNF521, NDRG2, GPRC5B, PADI2, COBL, MELK, KLRG2, RGMA, PPP1R1B, S100B

Column: 40246_2022_436_MOESM1_ESM.xlsx-Table_7_Supplementary_Material-Unnamed_13
Genes (20): STEAP4, ELAPOR1, ALCAM, FASN, CHST1, SCNN1A, TMEM45B, SIDT1, GGT1, CRAT, TM4SF18, SERHL2, TSPAN1, PRR15L, REEP6, ALOX15B, ATP13A4, TMEM86A, AR, ARHGEF38

Column: 40246_2022_436_MOESM1_ESM.xlsx-Table_8_Supplementary_Material-Unnamed_3
Genes (241): EGFR, ETS1, FGFR2, TRAF3, KDM5B, NIPBL, WNT7B, CXXC1, CREB5, NR3C1, TFCP2L1, JAK2, C1QBP, FRAT1, HMGB1, RARG, HMGA2, GATA1, WDR5, WNT7A, WNT8B, CD274, ETV4, BRD4, FGFR3, ZAP70, SMAD2, CDX2, FGF8, SUSD4, TET2, PRKCB, TRIM28, MMP14, RUNX2, TUG1, SMAD3, ITGA9, NR4A1, SNAI1, CREB3L2, NRF1, MYRF, STAT3, HIF1A, HGF, CTHRC1, STK11, IRF8, FGFBP1, FZD2, WNT1, CDC42, LRP5, MED1, PRKCA, FDCSP, FAM171A1, WNT10A, RUVBL1, FRS2, WNT3A, FGF1, EP300, ELL2, NMT2, CUX1, GRB2, AKT3, MEIS1, TFAM, HDAC1, KLF4, BMAL1, UBC, PBX1, BIRC2, FGFR1, DAB2, SOX2, VDR, MBD2, CDK18, WNT3, TEAD4, TRPS1, ADAMTS1, MDM2, PTEN, RARA, MMP13, WNT5B, TEAD1, JAK1, LDHB, PAK1, BMPR1A, FGF9, TET1, LATS2, KDM1A, FZD7, VTCN1, KLF17, KDM4A, FOXK1, PLK1, IRF4, NR1H4, CCL14, EED, TWIST1, ZEB1, E2F4, MEX3A, PRKCG, CREB3L3, SOX12, TAL1, HDAC2, GRHL2, FOXM1, SP1, STAT1, BRD3, CDCA7, AKT2, VANGL2, FGF2, SMAD5, WNT6, JUN, ELF3, TBX3, HDAC4, YBX3, MTA3, TFE3, WNT9A, RYK, TMSB4X, EZH2, SOX9, ADAM9, CRISPLD1, PTK2, ZNF143, ETV1, FGF4, ZFYVE9, SMAD1, FGF7, IRF1, BIRC3, BMPR1B, E2F1, SUZ12, KLF6, FRS3, CD151, PARP2, WNT5A, YBX1, FGF17, SGPP1, DKK1, DSC2, LRP6, PLEKHG4B, WNT2, SOX18, MEIS2, WWP1, ELF5, CD44, WIF1, HDAC3, HSF1, AARD, BATF3, NANOG, SERPINE1, CREB1, SP3, RXRB, RNF4, XIAP, CREB3, ZBTB24, AKT1, WNT4, PTCH1, CTCF, NKD1, JDP2, RBM39, PM20D2, ITGB8, WNT10B, AEBP2, XYLT2, NFIB, BMP7, WNT11, CIZ1, SMARCA4, ANP32E, NR0B2, LMO2, STAG1, PAX5, PTH1R, WNT9B, JAZF1, RXRA, KDM3A, NMT1, SRF, ARID2, FOXO3, CHUK, WT1, FGF10, TRAF2, MYC, TCF3, ROR2, YY1, TAB1, BATF, NLK, CCR5, SALL4, KDM6A, ILK, COL1A1, GAB1, FGF6, TFAP2B, FAT2, NOL3

Column: 40246_2022_436_MOESM1_ESM.xlsx-Table_8_Supplementary_Material-Unnamed_10
Genes (14): EPHB3, MMP7, TRPS1, SMO, KRT5, PKP1, TFCP2L1, MEX3A, FGFR2, ANP32E, CDCA7, MYC, ITGB8, SPP1

Column: 40246_2022_436_MOESM1_ESM.xlsx-Table_8_Supplementary_Material-Unnamed_13
Genes (30): SLC16A1, KRT5, SPP1, ITGB8, VANGL2, ANP32E, DSC3, AARD, KRT16, CDCA7, MYC, MSLN, PM20D2, TRPS1, MEX3A, LDHB, VTCN1, FDCSP, CRISPLD1, EPHB3, MMP7, SUSD4, FAM171A1, FGFR2, CDK18, FAT2, TFCP2L1, PKP1, PLEKHG4B, SMO

Column: 40246_2022_436_MOESM1_ESM.xlsx-Table_9_Supplementary_Material-Unnamed_10
Genes (8): MDFI, ELN, SFRP1, ID4, DSG3, TRIM29, RNF152, SOX6

Column: 40246_2022_436_MOESM1_ESM.xlsx-Table_9_Supplementary_Material-Unnamed_13
Genes (20): RNF152, DSG3, DSC3, ID4, LAMB3, MDFI, ELN, BAMBI, MSLN, CP, EPHB3, SOX6, CSPG4, SFRP1, TRIM29, COL9A3, KCNK5, SERTAD4, SMOC1, EDIL3

Column: 40246_2022_436_MOESM1_ESM.xlsx-Table_10_Supplementary_Material-Unnamed_10
Genes (16): CD79A, MELK, CDK1, NEK2, CD2, CALML5, IL2RG, GBP5, CDC20, UBE2T, CD3D, CXCL9, BIRC5, S100A14, SACK1D, CDKN2A

Column: 40246_2022_436_MOESM1_ESM.xlsx-Table_10_Supplementary_Material-Unnamed_15
Genes (24): LTF, BIRC5, CXCL9, CD3D, S100A14, CDC20, CD79A, MELK, GBP4, HSH2D, GBP5, CALML5, CD2, MZB1, CDKN2A, CD52, JCHAIN, NEK2, SACK1D, IL2RG, CDK1, ADAMDEC1, NKG7, UBE2T

Column: 40246_2022_436_MOESM1_ESM.xlsx-Table_11_Supplementary_Material-Unnamed_10
Genes (10): GZMB, GBP4, CXCL10, IKZF3, GBP5, CXCL9, SPIB, CD79A, CXCL11, CD38

Column: 40246_2022_436_MOESM1_ESM.xlsx-Table_11_Supplementary_Material-Unnamed_13
Genes (18): FCRL5, ADAMDEC1, GBP4, SPIB, NKG7, CD38, CXCL11, CXCL10, IKZF3, LTF, CD79A, GBP5, LAX1, MZB1, HSH2D, GZMB, KLHDC7B, CXCL9

Column: 40246_2022_436_MOESM1_ESM.xlsx-Table_12_Supplementary_Material-Unnamed_10
Genes (12): MELK, SACK1D, MDFI, CRYAB, BIRC5, S100A14, UBE2T, ID4, CDK1, NEK2, CDKN2A, CDC20

Column: 40246_2022_436_MOESM1_ESM.xlsx-Table_12_Supplementary_Material-Unnamed_15
Genes (14): S100A14, CDK1, KRT81, SACK1D, MDFI, CALML5, UBE2T, NEK2, BIRC5, CDKN2A, CDC20, MELK, ID4, CRYAB

Column: 40246_2022_436_MOESM1_ESM.xlsx-Table_13_Supplementary_Material-Unnamed_10
Genes (6): IGF2, CD36, COL14A1, CHRDL1, IL33, IGF1

Column: 40246_2022_436_MOESM1_ESM.xlsx-Table_13_Supplementary_Material-Unnamed_13
Genes (19): CPXM1, IGF2, COL14A1, LYVE1, PLIN1, CD36, CCDC80, CXCL14, PODN, PI16, MFAP4, IL33, IGF1, BTNL9, CHRDL1, G0S2, PLIN4, ABCA6, GPD1

Column: 40246_2022_436_MOESM1_ESM.xlsx-Table_14_Supplementary_Material-Unnamed_13
Genes (5): BIRC5, CDK1, NEK2, MELK, CDC20

Column: 40246_2022_436_MOESM1_ESM.xlsx-Table_15_Supplementary_Material-Unnamed_2
Genes (8): MMP7, CALML5, MUC5B, UGT8, KRT16, KCNQ4, CA8, CRABP1

Column: 40246_2022_436_MOESM1_ESM.xlsx-Table_16_Supplementary_Material-Unnamed_2
Genes (9): S100A9, KRT5, GJB2, ITGB6, S100A8, P2RY2, DIO2, MMP3, CRABP2

Column: 40246_2022_436_MOESM1_ESM.xlsx-Table_17_Supplementary_Material-Unnamed_2
Genes (6): GGT1, PGGT1B, CYP19A1, SCNN1A, AKR1B1, AR

Column: 40246_2022_436_MOESM1_ESM.xlsx-Table_18_Supplementary_Material-Unnamed_2
Genes (7): BAMBI, CP, KCNK5, EPHB3, TRIM29, SFRP1, SMOC1

Column: 40246_2022_436_MOESM1_ESM.xlsx-Table_18_Supplementary_Material-Unnamed_3
Genes (5): BAMBI, SMOC1, TRIM29, SFRP1, KCNK5

Column: 40246_2022_436_MOESM1_ESM.xlsx-Table_19_Supplementary_Material-Unnamed_2
Genes (5): CXCL10, ADAMDEC1, CD38, LTF, CXCL9

Column: 40246_2022_436_MOESM1_ESM.xlsx-Table_20_Supplementary_Material-Unnamed_2
Genes (6): SCARB1, LYVE1, IGF1, GPD1, G0S2, CD36

Column: 40246_2022_436_MOESM1_ESM.xlsx-Table_22_Supplementary_Material-Unnamed_2
Genes (5): S100B, NDRG2, MUC5B, ZNF521, BAMBI

Column: 40246_2022_436_MOESM1_ESM.xlsx-Table_23_Supplementary_Material-Unnamed_2
Genes (13): SMO, MMP7, KRT16, ITGB8, SLC16A1, SPP1, CDK18, KRT5, LDHB, MYC, NOL3, EPHB3, FGFR2

Column: 40246_2022_436_MOESM1_ESM.xlsx-Table_24_Supplementary_Material-Unnamed_2
Genes (6): CCND2, LTF, ADAMDEC1, CXCL9, IL2RG, CD52

Column: 40246_2022_436_MOESM1_ESM.xlsx-Table_26_Supplementary_Material-Unnamed_2
Genes (8): CALML5, CDKN2A, UBE2T, MELK, BIRC5, NEK2, CDK1, CDC20
